Paper: PMC4663116
Source: Rummagene, which extracts columns of genes from supplementary tables. Genes are given as human symbols even where the study used another organism, and not in the table's order.

Column: v1.xml-Table_1-Gene
Genes (6): RANBP2 SPINT2 URI1 PREX1 TMED2 CLIC3
